Source: Rummagene, which extracts columns of genes from supplementary tables. Genes are given as human symbols even where the study used another organism, and not in the table's order.

Genes (16): TCF21 ADAMTS7 SORT1 MRAS WDR12 PLPP3 ANKS1A ZC3HC1 PHACTR1 CXCL12 LPA PCSK9 SH2B3 ABO MIA3 LDLR
Column: pone.0071846.s009.docx-0-Gene_s_in_region
Caption: validated gene variants associated with coronary artery disease (CAD) [13], [18]–[20] were genotyped (Supplementary **Table S6**)  Relation between 23 validated coronary artery disease associated gene variants and baseline plasma lipid metabolites level. (DOCX)  Click here for additional data file

Paper: PMC3744469
